Paper: PMC10172874
Gene lists read by software from the paper's tables and supplementary files (Rummagene). Names were converted to human gene symbols, whatever the organism studied; row order is not kept.

Column: mmc7.docx-2-Mus_musculus_Primers_1
Caption: Multimedia component 7
Genes (8): FOXO3 PRKCE IRS1 FOXO4 PIK3CA SGK3 FOXO1 PRKCZ

Column: mmc7.docx-2-Homo_sapience_Primers_1
Caption: Multimedia component 7
Genes (7): SGK3 PDK2 IRS1 FOXO4 PIK3CA PIK3R1 FOXO3

Column: main.nxml--Gene_Name
Caption: in different centralities. Nodes positioned in 1–25 were considered important genes in the network (**Table 3**)  The status of genes in different kinds of centralitiesAKT1PIK3R1AKT2PRKCEPIK3CAAKT3RAB2AFOXO3Pak1PRKCZFOXO4FOXO1SNAP23IRS1EHD1PDK2SGK3
Genes (16): AKT3 PRKCE SGK3 PIK3R1 EHD1 RAB2A AKT2 SNAP23 AKT1 PDK2 PRKCZ FOXO3 FOXO1 IRS1 PIK3CA FOXO4

Column: mmc6.xlsx-Sheet1-Supplementary_Table_S6_-_Centiscape_Result_Format_3_-_nodes_that_showed_up_to_a_rank_about_25_as_important_nodes_in_the_network; mmc4.xlsx-Sheet1-Unnamed_4; mmc4.xlsx-Sheet1-Unnamed_14; mmc5.xlsx-Sheet1-Unnamed_1; mmc5.xlsx-Sheet1-Unnamed_3; and 10 more
Caption: Multimedia component 6
Genes (61): ITGA3 STAT1 RAC1 PIK3R3 FLOT1 MTOR SORBS1 FOXO1 NFKB1 PIAS2 THRA CAV2 KRAS MAP2K1 AKT2 PIK3R1 MDM2 GRB2 FEZ1 AKT1 INSR PRKAG3 PDK1 PDK2 CAV1 EHD1 DUSP4 SNAP23 PIK3CA RAB10 MAPK9 NOS3 RASSF1 SGK3 BCAR1 APPL1 ITGA11 SOS1 PRKAR1A EIF4EBP1 RAB2A F11R PAK1 UXS1 IGF1R IRS1 PIAS1 RPS6KA6 HIF1A CAT MAGI1 FOXO3 AKT3 SOD2 SNCA EIF4E2 PRKCE PRKCZ FOXO4 USP7 BRAF

Column: mmc4.xlsx-Sheet1-Unnamed_11
Caption: Multimedia component 4
Genes (57): RPS6KA6 NFKB1 BRAF NOS3 KRAS EHD1 CAV1 SNCA PAK1 DUSP4 FOXO1 GRB2 INSR RASSF1 PDK1 PRKCE PRKAR1A APPL1 USP7 RAC1 P3R3URF-PIK3R3 CAV2 AKT1 CAT ITGA11 ITGA3 PDK2 FOXO4 SGK3 UXS1 RAB2A FEZ1 THRA PRKAG3 STAT1 SOS1 F11R HIF1A EIF4E2 SNAP23 BCAR1 MAPK9 PIK3CA SORBS1 MTOR IRS1 PRKCZ PIAS1 AKT2 MAP2K1 PIAS2 FOXO3 IGF1R EIF4EBP1 PIK3R1 MDM2 RAB10

Column: mmc4.xlsx-Sheet1-Unnamed_21
Caption: Multimedia component 4
Genes (41): SGK3 STAT1 FOXO1 AKT3 RPS6KA6 EHD1 FLOT1 PRKCE HIF1A PIK3R1 KRAS MTOR AKT1 PIAS1 MAPK9 RAC1 FOXO4 NFKB1 FOXO3 CAV1 ITGA11 ITGA3 PRKAG3 IGF1R PRKCZ GRB2 PIK3CA SNAP23 PAK1 RAB2A PRKAR1A MAGI1 MAP2K1 RASSF1 CAT IRS1 PDK2 EIF4E2 AKT2 SOD2 RAB10

Column: mmc4.xlsx-Sheet1-Unnamed_29
Caption: Multimedia component 4
Genes (43): RAB2A PIK3R3 USP7 BCAR1 PDK2 SNAP23 MTOR PRKAR1A AKT3 APPL1 NFKB1 FOXO4 RAC1 NOS3 AKT1 MAPK9 EIF4E2 MAGI1 PIAS2 KRAS PIK3R1 SNCA STAT1 IRS1 DUSP4 EIF4EBP1 ITGA11 ITGA3 FOXO1 MAP2K1 BRAF SOS1 EHD1 PIAS1 SGK3 FEZ1 RPS6KA6 GRB2 PRKCZ HIF1A FOXO3 INSR RASSF1
